Paper: PMC12141863
Source: Rummagene, which extracts columns of genes from supplementary tables. Genes are given as human symbols even where the study used another organism, and not in the table's order.

Column: Table1.xlsx-Table_S1_395_ARGs-Supplementary_Table_S1_395_ARGs_considered_in_analyses
Genes (383): KRT73, SH3GLB1, PRKAG2, ATF6, ABL1, TOMM70, ADAMTS7, VPS11, UBQLN1, RAC1, CHMP2B, BNIP1, FOXO1, PRKAG1, IKBKB, HSPA8, TMEM59, TNIK, TP53INP1, TREM1, BECN1, RRAGB, GRID2, GOPC, VDAC1, REP15, RAB12, LAMTOR5, PRKAB1, PHF23, ST13, VPS16, OPTN, ATG2A, ITGB4, ACTRT1, NAMPT, TOMM6, H3C10, LAMP2, BIRC6, ATP13A2, DNAJB9, MYLK, EMC6, VTI1B, FIS1, LRSAM1, HMGB1, EIF4EBP1, ITGA6, SLC35C1, RRAGA, VMP1, TSC2, CHMP4C, FADD, CAMKK2, FKBP1A, SNRPB2, HSP90AB1, RIMS3, ZFYVE1, HSPA5, DPF3, PI4K2A, TRIM17, CHAF1B, CTSA, STAT2, STAM, ATG2B, MYC, PEX13, GNAI3, MDH1, ATG4D, HK2, ATF4, BAX, PLOD2, MAP2K7, TNFSF10, H3C6, PFKP, DAP, H3C4, FUNDC2, RELA, IFNG, BNIP3, NRG3, MFN2, TRIM5, ERN1, LIX1L, PARK7, CANX, H3C7, DNAJB1, ZNF593, FANCF, STK11, NDUFB9, GMIP, COX8A, PTK6, NCKAP1, USP30, LSM4, STBD1, WDFY3, SIRT2, ITPR1, MBD5, FAS, BAG1, MTERF3, LGALS8, USP10, MAP1LC3B2, RAB23, EEF2K, FNBP1L, ZCCHC17, CISD2, ZNF681, FOXO3, PRKD2, FAM13B, ATG16L2, RAB33B, PELP1, VAMP8, PRKCD, TFEB, CASP3, NR2C2, KIF5B, NRG1, WDR45, MAPK1, NME2, VPS37C, RPS6KB1, MAP1LC3C, FCGR3B, VPS39, PNPO, DYNLL2, EIF4G1, MAP3K12, TMEM39A, SNAP29, RRAGD, ATG5, SLC37A4, ALPK1, TOMM22, PEA15, PIK3CB, PINK1, MAPK9, TOLLIP, ASB2, ERO1A, FANCL, GABARAPL2, ATP1B1, STX17, CCR2, PLEKHM1, RBM18, UBA52, PRKAB2, KCNQ1, VPS37B, PIK3R4, NUP93, ARSA, ZNF189, FBXO7, SPHK1, SFRP4, KLHL24, SQSTM1, HGS, VAMP3, MLST8, SERPINA1, SNRPF, TMBIM6, MRPS10, ALKBH5, PTPN22, ATG4C, SIRT1, FAM131B, ATG7, ANXA7, SPNS1, FXR2, RACK1, RAB1B, MTSS1, EPM2A, FKBP1B, NBR1, GAPDH, OBSCN, RB1, TBC1D17, TOMM40, SESN2, RFWD3, FGF14, CRNKL1, GABARAPL1, CTSD, NRBF2, PIK3CA, TOMM7, ATG9B, CX3CL1, SLC25A19, VPS37A, PGK2, CHST3, CAPS, CHMP6, DKKL1, DAPK2, ZKSCAN3, STX12, ITGB1, RAB1A, RUBCN, AMBRA1, RRAGC, UBQLN2, SUPT3H, VPS33B, RETREG1, TMEM208, SAR1A, CTSB, MARK2, SNF8, ATG9A, TBC1D5, BAG3, TBK1, PPP1R15A, SLCO1A2, RHEB, BAK1, NLRC4, CHMP2A, MAP1S, ACKR3, VTI1A, VPS4A, ULK1, DAPK1, CLEC16A, EVA1B, PRKAA1, EDEM1, CD46, SNAPIN, ARNT, BCL2L1, ATG3, ANXA5, VPS36, RGS19, S100A9, CAPN1, VPS41, S100A8, ATIC, PSEN1, ULK2, NAF1, SLC35B3, CTSL, RAF1, UBQLN4, ARSB, KRCC1, MRPS2, MAPK8IP1, ATG4A, P2RX5, UVRAG, EIF2S1, TMEM203, PACS2, MVB12A, SMURF1, MAP1LC3B, HAP1, RNF41, HIF1A, ACBD5, ULK3, FOS, EEF2, TMEM39B, ITGA3, TECPR1, YIPF1, PDK1, ATG13, BCL2, PRKG1, CFLAR, MFN1, GABARAP, STAM2, IHO1, ATG16L1, HDAC1, RAB24, LAMP1, TBC1D25, CCL2, TOMM20, UBC, MYOM1, PARP1, PDK4, MAP2K1, TXLNA, CAPNS1, IL24, MAP1LC3A, CASP8, VPS37D, PRKAR1A, C5, EIF2AK2, TP53INP2, TOMM5, TSC1, SLC1A4, LRRK2, CDKN1B, DRAM1, WIPI2, STOM, SNX14, USP13, ATG14, WDR45B, TCIRG1, EIF2AK3, SERPINB10, IPPK, CD93, CAPN10, NFKB1, RAB5A, CHMP4B, TECPR2, TP63, APOL1, PTEN, VEGFA, NFE2L2, CLN3, SNRPB, GAA, CASP1, CDC37, TM9SF1, MAPK3, VAMP7, ITPKC, PRKCQ, BLOC1S1, SNRPD1, CHMP4A

Column: Table1.xlsx-Table_S2_DEGs-Supplementary_Table_S2_The_list_and_statistics_of_DE-ARGs
Genes (136): RELA, CTSL, RAB1A, CHMP2A, PRKAB1, MTERF3, BNIP3, PRKCQ, STAT2, MAPK3, CTSD, VMP1, MVB12A, ATP1B1, STX17, LRRK2, ATG7, CAPS, EMC6, YIPF1, H3C6, CDC37, CTSA, ATG3, NFKB1, PEX13, ATG14, NRG1, CCR2, KRT73, VAMP7, TCIRG1, LRSAM1, HGS, PHF23, RAC1, RUBCN, NFE2L2, VPS36, FAS, PARP1, ATIC, USP30, RBM18, ACKR3, VAMP8, TMEM59, SNAPIN, SH3GLB1, WDFY3, EIF2AK2, RHEB, CASP1, MAP1LC3B, LAMTOR5, STOM, LGALS8, TMEM208, LAMP1, BAK1, EEF2K, SNAP29, CHMP4A, BAG3, FANCL, PLEKHM1, PPP1R15A, GMIP, RAB24, TRIM5, RAB5A, HSP90AB1, NAMPT, RGS19, ALPK1, RRAGD, BLOC1S1, CAPNS1, MYLK, PEA15, CHMP4B, PRKAG1, GAPDH, COX8A, UBQLN4, RAB1B, KIF5B, ATG16L2, MYC, VAMP3, SUPT3H, RAB33B, ANXA5, RETREG1, ITPR1, EVA1B, SIRT1, SERPINA1, PRKD2, SPHK1, ATF6, C5, ITGA6, APOL1, DYNLL2, PELP1, DRAM1, SPNS1, CHMP2B, FKBP1A, SLC35B3, TOMM70, SNF8, HIF1A, TM9SF1, GABARAP, STBD1, LAMP2, PTEN, CAPN1, FCGR3B, PRKCD, ARSB, BCL2, FOXO1, ARSA, DAP, H3C4, PLOD2, NLRC4, ITGB1, USP13, SQSTM1, PARK7, SNRPB2, PSEN1

Column: Table1.xlsx-Table_S3_Primers-Supplementary_Table_S3_Sequences_of_primers_and_probes_used_for_qRT-PCR_analysis_of_target_genes
Genes (5): STAT2, TRIM5, CASP1, C5, FAS
